Source: Rummagene, which extracts columns of genes from supplementary tables. Genes are given as human symbols even where the study used another organism, and not in the table's order.

Genes (25): ACTL6A, ALG8, ALPK1, BUB3, CAMK2B, CENPK, CPXM2, CR1L, DCK, FBXO7, FGL1, HMMR, KNTC1, LIN54, PAQR3, PARP12, POLR2C, PPT1, RFC5, SEPSECS, SGO1, SND1, TCHP, TMEM120A, TOP2A
Column: 12885_2019_Article_5332.nxml--Type
Caption: To evaluate the gene expression associated with the CD**1**  A list of 20 up- and 20 down-regulated genes in CD133+ gastric cancer celllines compared to CD133- celllinesUpSGOL1TCHPTOP2ACENPKPAQR3HMMRLIN54DCKALG8SEPSECSLOC642341BUB3KNTC1MGC40489LOC100132861RFC5CR1LPPT1ACTL6ADownCPXM2LOC440353ALPK1KIAA0664MIR634LOC642446FBXO7LOC645812POLR2CLOC441124FGL1TMEM120ALOC650909LOC100129101LOC728944PARP12SND1CAMK2BLOC100132761

Genes (34): ARHGAP11A, BIRC5, BUB3, CCNB1, CENPK, DEK, DHFR, ECT2, GINS2, GMNN, HMMR, KIF15, KIF2C, KIF4A, KNTC1, KPNA2, MCM2, MCM3, MELK, NCAPH, NEK2, NMU, NUP107, OIP5, PCLAF, PRIM1, PROM1, PTTG1, RAD51AP1, RRM2, SGO1, TIA1, TOP2A, USO1
Column: 12885_2019_5332_MOESM2_ESM.xlsx-TableS5-Table_S5_CIS_signature_36_genes_were_selected_as_those_appeared_at_least_twice_in_three_CD133_stemness-related_signatures
Caption: in GCs, we performed gene expression profiling of three gastric cancer cell lines (KATO-III, SNU**2**)  Table S1. Differentially expressed genes in CD133 + −vs.-CD133- gastric cancer cell lines. A total of 177 and 129 up- and down-regulated genes (SNR > 1.0 and SNR < − 1.0, respectively) in CD133+ cells compared to CD133- cells are listed with gene symbol and SNR. Type indicates whether the genes are up- or down-regulated in CD133_ cells. Additional information including the RefSeq ID, chromosome and gene descriptions are also shown. Table S2. Primers sequence of reverse transcription polymerase chain reaction. Primers of up-regulated CDC2 gene and down-regulated ARG1 genes in CD133+ cells are listed. Table S3. GO categories enriched with CD133 signature genes. The GO terms substantially enriched (P < 0.01; Fisher’s exact test) are listed for their categories (whether enriched in CD133+ up- or down-regulated genes). The number of genes in GO terms are Gene Size and the overlapping CD133 signature genes are DEG. Significance from Fisher’s exact test is P value. Table S4. Correlation of CD133 signature and clinicopathological features in GC. A total of 34 features were evaluated with CD133 signature as available in TCGA consortium. The types of statistical tests, significance level and the classes used for the tests are listed. Table S5. CIS signature. 36 genes were selected as those appeared at least twice in three CD133/stemness-related signatures. (XLSX 45 kb)

Paper: PMC6360664
